Paper: PMC5085297
Source: Rummagene, which extracts columns of genes from supplementary tables. Genes are given as human symbols even where the study used another organism, and not in the table's order.

Column: v1.xml-Table_4-Gene
Genes (9): ENTPD2 FUT7 NKX2-8 NPDC1 SNRPG TIMCC TRAPPC12 UPF2 ZNF248
